Source: Rummagene, which extracts columns of genes from supplementary tables. Genes are given as human symbols even where the study used another organism, and not in the table's order.

Genes (17): ACVR1, ACVR1B, ACVR1C, ACVR2A, ACVR2B, ACVRL1, AMHR2, BMPR1A, BMPR1B, BMPR2, SMAD1, SMAD2, SMAD3, SMAD5, SMAD9, TGFBR1, TGFBR2
Column: 44321_2024_174_MOESM1_ESM.pdf-2-Gene_Symbol

Paper: PMC11729865
